Paper: PMC8991723
Gene lists read by software from the paper's tables and supplementary files (Rummagene). Names were converted to human gene symbols, whatever the organism studied; row order is not kept.

Column: 12931_2022_2012_MOESM1_ESM.docx-2-Target_Gene
Caption: this study was approved by the Ethics Committee of Peking Union Medical College Hospital (JS-**1**)  Additional file 1: Table S1. Characteristics of patients who provided surgical samples. Table S2. Sequences of shRNA. Table S3. Primers for qPCR. Figure S1. Identification of primary human type 2 alveolar epithelial cells (AECII). Figure S2. The intervention efficiency of shCHOP for the CHOP expression in AECII. Figure S3. IPF lung show destructed alveolar structure and ECM accumulation. Figure S4. Gross expression levels of key factors in the lung. Figure S5. MTT assay for tunicamycin treated AECII
Genes (9): COL1A1, FN1, PTCH1, ACTB, ACTA2, DDIT3, GLI1, SHH, GLI2
